Gene lists read by software from the paper's tables and supplementary files (Rummagene). Names were converted to human gene symbols, whatever the organism studied; row order is not kept.

Genes (457): CLPB, XPO1, IFT70A, SEC22B, NCAPG2, NPEPPS, PHGDH, PIK3R4, CNP, GCDH, RPLP0, TUBA1A, HLA-C, MAGED1, SUCLA2, TTK, RPL12, ANAPC7, UNC45A, AP2S1, DNAJC19, SYNGR1, EXOC2, PTRH2, GPD1L, DCAF11, VKORC1, FIRRM, TMEM165, NDUFS8, IFT56, STX17, SPNS1, SAMHD1, SPTLC1, ANKRD50, MDN1, MIMS1, IPO11, GGT7, COXFA4, THOC2, CETN3, WDR73, SSR4, ATP1B1, HEATR3, HAX1, INTS3, RPL6, DNAJB12, RPL21, SMIM20, RTL8C, ABCC1, SMN1, DCUN1D5, COX16, ZNG1B, SLC25A4, XPOT, VPS4A, NXT1, NUP205, GEMIN7, OCIAD1, DNAJA4, PEX3, IFT52, RPL7, TMX3, ARL5B, RNF126, LAMTOR4, HEATR6, MTARC1, EIF2B4, TRIM23, MGST3, TUBB8, NDUFAF4, ARL1, IRS4, COX11, COQ5, RPL27A, ARFGEF1, UBE2G2, ARL13B, TTC19, TUBB4B, TECR, IFT22, NUBP2, SLC25A13, TUBB2B, YBEY, UMPS, SLC25A30, RPL18, TBC1D9B, TCP11L1, ATM, RPL19, MED23, ATP1A1, GEMIN4, CDKAL1, NAT14, RNF5, SRR, MZT2B, PPP6R1, AASS, HACL2, CTSB, HIGD1A, FAM162A, COX7B, SLC38A1, MYBBP1A, ETFA, CISD3, ARMC6, HSPB1, ALDH3A2, DNAJB2, NOTCH2, CLN6, COX15, CALU, LAMP2, RPAP1, MGARP, IPO9, TUBB3, ARFGEF2, ERGIC1, UCK2, EIF2B5, RPL34, SLC25A21, COA3, PREB, SMIM12, LYPLAL1, SLC1A3, SLC25A5, RPL35A, MLLT11, DNAJB11, SLC25A19, NCAPD3, DNAJA1, SLC25A6, IPO5, NPM3, CDS2, TRIP13, TFB2M, YME1L1, DNAJA2, ACADSB, NDUFA13, PARS2, RPL28, TELO2, AGK, RPL36, PCYOX1, TRAM1, AIG1, TMEM70, MON2, TMEM33, RNF213, IRAK1, PPP6C, ARF5, STARD3NL, DNAJC7, RCE1, SCD, IGBP1, RNGTT, GPAT4, HEATR1, THADA, IFT81, NUP93, RPL29, EDEM3, CISD1, RAB6A, HACD2, RAB18, SLC7A5, SEC61A1, GTPBP3, ECHDC1, ATR, PELO, BZW1, IFT20, ATP2A2, ESYT2, PEX19, OSTC, EIF2B3, RPL11, PPP6R3, TUBA4A, XPO4, IPO4, IPO13, GADD45A, EXOC6, MMS19, PTDSS1, TUBA1C, TTI1, AUP1, ALG1, CDC45, LAS1L, QPCTL, DPM1, RPL38, SLC35E1, PI4KA, NUCB2, RPL10A, FANCD2, INIP, TTC27, NTPCR, RCN1, NUP188, TUBB4A, FASTKD5, THTPA, IFT27, NUP85, UQCC3, AKAP8L, NDUFS3, TIMM50, SLC25A40, RPL37A, SKIC3, QSOX2, IPO7, ASPH, IFT25, TNPO2, YTHDF2, RPL13A, XPO5, TUBB6, MOGS, RPS27A, NUBPL, ICMT, ATXN10, GBF1, SSR1, RPL15, SELENOT, MTR, SDF2, RPL14, HSD17B12, DDX20, ARF6, ERAL1, FAF2, RPL30, GOLPH3, NUP43, NUP133, EMD, RPL18A, EIF2B1, ATP6V1H, PXMP2, RAB29, COA1, COX5A, SLC39A7, CALM2, ATP5MK, SLC16A1, MICOS13, CDK1, COX4I1, GEMIN6, ATAD3A, CTPS1, GALK1, TMEM263, RPL7A, RPL3, SLC6A15, EXOC7, RPL13, TIMM21, TUBB, RPL10, TIMM44, PTPRF, LPCAT1, WDR17, PDE6B, EXOC5, MAN1B1, DNAJC12, SRPRB, CIAO2B, IQGAP3, ALDH1L2, NDUFA11, TIMM23, RARS2, TARBP2, HDHD5, ORMDL3, FIS1, CAND2, PIGX, RTTN, ACOT8, HNRNPF, ABCB7, MAD2L1, AIFM1, RCN2, IPO8, TMEM41B, SLC25A22, PASK, RPLP2, RPL4, MSI1, NOM1, SFXN4, PIP4P1, SDF4, RPL27, PTPMT1, HSD17B11, MT-CO2, TPP1, DHCR7, EXOSC5, SLC25A1, ITM2C, IFT46, POLD3, PJA2, NDUFA5, SLC25A11, CIAO1, AAR2, WDFY3, RHOB, SAAL1, TMEM126A, ARF4, RUSF1, HSPA5, BTAF1, BAG2, USP34, GCN1, PSEN1, SUCLG1, SCO2, IFT74, STK26, ZNF761, CDIPT, ARL10, DSG2, AFG3L2, TIMMDC1, SLC3A2, DDB1, ARL8B, SLC1A5, PGRMC1, CTSC, RPLP1, TARS2, SSR3, SEC61B, MLF2, RPL22L1, NDUFS2, CHCHD4, PNKD, DHRS7B, NAV1, RPL9, MSH6, BZW2, RPL8, FANCI, DCAKD, KDELR1, TIMM17B, HSPA8, SCO1, TMEM177, CMYA5, PCNA, TUBGCP2, TMEM126B, TAF9, MAPK14, TNPO1, MICOS10, SLC25A3, DNAJA3, PGAM5, EIF2B2, RPL23, RAB39A, ANKRD13A, CEPT1, GEMIN2, FASTKD1, MSI2, GPN3, EARS2, NDUFAF3, POLE, HK2, HACD3, RPL32, BDH1, DNAJC10, DPH6, RPL5, DNAJB6, CCDC47, RHBDD2, DICER1, NME3, FAR1, NCBP1, DCAF8, LPGAT1, SDF2L1, DHCR24, KNTC1, LTN1, TM9SF3
Column: pgen.1003977.s022.xlsx-Table_S3-Unnamed_0
Caption: experiments; details in Table S2 and SILAC enrichment factors (4 independent experiments; details in **Table S3**)  Human ARL13B complex proteins identified using SILAC-based quantitative affinity proteomics, linked to Figure 5. Columns D, E; four experiment averages showing protein enrichment ratios and p-values from Strep/Flag (SF)-tagged ARL13B(WT) purifications quantified against purifications of the SF tag alone. Columns F–I; peptide enrichment scores from the 4 individual experiments. n.def. (not defined).(XLSX)  Click here for additional data file

Genes (47): IFT25, S100A7, TELO2, MDH2, FASTKD1, ATXN10, DHCR7, TTC27, CNP, IFT74, CAND1, NUBP2, CCDC47, CSE1L, IFT52, HEATR3, IFT56, SUCLA2, WDR17, IFT46, IPO8, PEX19, FANCD2, IPO4, MMS19, IFT22, IFT81, DCAF8, GEMIN4, ANKRD13A, IPO9, HBB, TNPO1, CAND2, IPO7, XPO5, ARMC6, RPLP1, IFT27, AAR2, IFT70A, ARL1, HLA-C, NPEPPS, IPO5, SAAL1, ARL13B
Column: pgen.1003977.s021.xlsx-Table_S2-Entrez_Gene_Symbol
Caption: ; **Table S2**  Human ARL13B complex proteins identified using tandem affinity proteomics, linked to Figure 5. Shown are peptide numbers (no.) and sequence (Seq) cover for proteins co-purified with SF (Strep/Flag)- tagged human ARL13B in HEK293 cells by SF-TAP. Specifically, the table shows data from 4 experiments using three different ARL13B constructs; SF-ARL13B(WT) (N-terminally tagged; 2 experiment average), ARL13B-SF(WT) (C-terminally tagged; 1 experiment) and SF-ARL13B(T35N) (predicted GDP-locked; 1 experiment). Final two columns show 4 experiment averages, and the list is sorted according to the average peptide number (highest to lowest).(XLSX)  Click here for additional data file

Paper: PMC3854969
